Paper: PMC8963508
Source: Rummagene, which extracts columns of genes from supplementary tables. Genes are given as human symbols even where the study used another organism, and not in the table's order.

Column: fvets-09-794443.nxml--Unnamed_0
Caption: cDNA 1:5 with DNase/RNase free water. Design primers based on the cDNA sequence. See **Table 2**  The information of primers for qRT-PCRDGAT1DGAT2GPAMSREBP1PPARAPPARGFABP3ACSL1SLC27A6ACACAFASNSCD1GAPDH
Genes (13): PPARA, SLC27A6, DGAT1, PPARG, FABP3, DGAT2, SCD, SREBF1, GPAM, GAPDH, ACSL1, ACACA, FASN
